Paper: PMC5787419 (part 2 of 5)
Gene lists read by software from the paper's tables and supplementary files (Rummagene). Names were converted to human gene symbols, whatever the organism studied; row order is not kept.

Column: oncotarget-09-1063-s002.xlsx-Artery_Tibial_KEGG-Table_S1_4_The_liquid_associated_gene_pairs_sorted_by_their_appearance_times_for_the_Artery_Tibial_tissue_at_KEGG_pathways
Caption: pairs of all tissues based on GO terms and KEGG pathways were shown in **Supplementary Table 1**
Genes (20): ACAT1, ACVR1, ADCY4, APOA1, CDC25A, CDKN2B, CST1, CYP11B1, DNM1, EDNRB, F10, FOS, IFNA5, INPP1, ITGA11, KIT, MAPK11, NEO1, PIK3R2, PLCB1

Column: oncotarget-09-1063-s002.xlsx-Artery_Tibial_KEGG-Unnamed_1
Caption: pairs of all tissues based on GO terms and KEGG pathways were shown in **Supplementary Table 1**
Genes (20): CCL24, CDC25A, ITPR3, KLK2, LAMA3, MAPK11, MAPK12, NOTCH4, OCLN, PIK3R3, PLCB1, PLCB3, PRL, RAPGEF3, SERPINC1, SHMT2, SRD5A1, TCF7L1, TNFRSF19, WNT10A

Column: oncotarget-09-1063-s002.xlsx-Heart_Left_Ventricle_GO-Table_S1_5_The_liquid_associated_gene_pairs_sorted_by_their_appearance_times_for_the_Heart_Left_Ventricle_tissue_at_GO_terms
Caption: pairs of all tissues based on GO terms and KEGG pathways were shown in **Supplementary Table 1**
Genes (1575): A4GALT, AACS, AADAT, AAMDC, AANAT, AASS, ABAT, ABCA1, ABCA5, ABCC1, ABCC9, ABCD2, ABCG1, ABHD12, ABL1, ACACB, ACADL, ACADM, ACADVL, ACAP2, ACE, ACE2, ACER2, ACHE, ACKR3, ACOT11, ACOT13, ACP3, ACP5, ACSL4, ACSS1, ACTN4, ACTR10, ACTR8, ACVR1, ACVR1B, ACVR2A, ACVR2B, ACVRL1, ADA, ADAM17, ADAM8, ADAM9, ADAMTS9, ADAR, ADCY6, ADCYAP1, ADCYAP1R1, ADD1, ADH1A, ADH4, ADIPOQ, ADIPOR1, ADM, ADM2, ADNP2, ADORA1, ADORA2B, ADORA3, ADRA1A, ADRA2A, ADRA2C, ADRB1, ADSS1, AFDN, AFG3L2, AGGF1, AGO1, AGO4, AGT, AGTR1, AGTR2, AHCYL1, AHCYL2, AHI1, AHR, AIF1, AIM2, AIMP1, AJUBA, AK2, AK7, AK9, AKAP10, AKAP12, AKAP7, AKT2, ALCAM, ALDH1A2, ALDH1L1, ALDH1L2, ALDH2, ALDH5A1, ALDH6A1, ALDH7A1, ALDOA, ALKBH2, ALKBH5, ALKBH7, ALOX12, ALS2, ALX3, ALYREF, AMACR, AMD1, AMN, AMOT, AMPD1, AMPD2, ANAPC10, ANAPC11, ANAPC4, ANAPC5, ANAPC7, ANGPT1, ANGPT2, ANGPTL4, ANK2, ANK3, ANKRD26, ANP32B, ANXA1, ANXA3, AOX1, AP2B1, AP3B1, AP3B2, AP3D1, APC, APCDD1, APH1A, APH1B, API5, APLN, APOA1, APOA2, APOB, APOBEC3D, APOBEC3G, APOBEC3H, APOC1, APOD, APOE, APOL1, APP, AR, ARAP1, ARF1, ARF6, ARFRP1, ARHGEF10, ARHGEF2, ARID1A, ARID2, ARID5B, ARL13B, ARL6, ARNT, ARRB1, ARRB2, ARRDC3, ARTN, ASF1A, ASNS, ASPH, ASPM, ASRGL1, ASTN2, ASXL1, ASXL2, ATF4, ATF5, ATF7IP, ATG5, ATL3, ATP10D, ATP2C1, ATP5F1D, ATP5F1E, ATP5MC1, ATP5MC2, ATP5ME, ATP5MF, ATP5MG, ATP5PD, ATP6V0E2, ATP6V1D, ATP7A, ATP8A1, ATP9B, ATXN2L, AURKAIP1, AVP, AVPR1A, AVPR2, AXIN1, AXL, AZGP1, AZU1, B2M, B3GALNT1, B4GALT1, BACE1, BAG1, BAG5, BAG6, BAIAP2, BAIAP2L1, BAK1, BARD1, BAX, BAZ2A, BBC3, BBS10, BBS2, BBS4, BBS7, BCAN, BCAR1, BCAT1, BCAT2, BCL10, BCL11A, BCL2L11, BCL3, BCL6, BCL9, BCOR, BDH1, BDNF, BET1, BGN, BHLHE40, BIK, BIRC6, BIRC7, BLM, BLOC1S4, BLOC1S6, BLVRB, BMI1, BMP2, BMP4, BMP5, BMPER, BMPR1A, BPIFA1, BRCA1, BST2, BTBD7, BTG1, BTG2, BTK, BTN3A1, BTN3A2, C1D, C1QBP, C1QTNF1, C1QTNF3, C1QTNF6, C2CD5, C3, C5, C7, CA2, CA3, CACNA1C, CACNA1D, CACNA1H, CACNB2, CACTIN, CAD, CALCA, CALCRL, CAMK2B, CAMK2D, CAMK2G, CAND1, CANX, CAPN3, CAPRIN2, CARD11, CARD14, CARD8, CARD9, CARM1, CARTPT, CASK, CASP1, CASP2, CASP8, CASQ2, CAST, CAT, CATSPER1, CAV1, CAV3, CBR1, CBR4, CBX4, CCAR2, CCDC39, CCK, CCL11, CCL19, CCL2, CCL21, CCN2, CCNB1, CCNC, CCND1, CCND2, CCND3, CCR2, CCR4, CCR7, CCSER2, CD109, CD180, CD1E, CD27, CD274, CD276, CD300A, CD34, CD36, CD38, CD3E, CD40, CD81, CD86, CD9, CDC16, CDC20, CDC23, CDC26, CDC34, CDC37, CDC40, CDC42, CDC42EP1, CDC42EP2, CDC42EP5, CDC50A, CDC73, CDCA2, CDH5, CDK1, CDK16, CDK2, CDK5R1, CDK5RAP3, CDK9, CDKN1A, CDKN1B, CEBPA, CEBPB, CECR2, CEL, CELF4, CEND1, CENPA, CENPI, CENPV, CEP250, CEP290, CEP43, CEP57, CEP68, CERS5, CETP, CFTR, CGA, CGAS, CHAMP1, CHCHD10, CHD7, CHDH, CHEK1, CHP1, CHRFAM7A, CHRM1, CHRM2, CHRNA7, CHST14, CHSY1, CIB1, CITED1, CITED2, CKAP2, CKAP5, CLASP1, CLASP2, CLCF1, CLCN2, CLCN7, CLEC7A, CLIP3, CLN8, CLTC, CMPK2, CMTR2, CMYA5, CNOT1, CNOT6, CNOT6L, CNOT7, CNOT8, CNP, CNR1, CNTN2, COG2, COL13A1, COMT, COPS2, COPS3, COPS4, COPS6, COQ8A, CORO1B, COX14, COX15, COX4I1, COX5B, COX6B1, COX7A1, COX7C, COX8A, CPEB1, CPEB3, CPOX, CPS1, CPSF2, CPT1A, CPT1C, CPT2, CRBN, CREB1, CRHBP, CRIPTO, CROT, CRTAM, CRTC1, CRTC3, CRY2, CRYM, CRYZ, CSF1, CSF1R, CSF3, CSK, CSNK1E, CSNK1G2, CSPG4, CST3, CSTF2, CTBP1, CTC1, CTCF, CTH, CTNNA1, CTNNB1, CTNS, CTR9, CTSH, CTSL, CTSS, CUBN, CUL3, CUL5, CUL7, CX3CR1, CXCL12, CXCL13, CXCR4, CYBA, CYGB, CYP17A1, CYP1A1, CYP26B1, CYP4F12, CYSLTR1, CYSLTR2, DAB2, DAB2IP, DAG1, DAPK3, DARS1, DARS2, DBNDD2, DCK, DCN, DCTN4, DCXR, DDIT3, DDIT4, DDR1, DDR2, DDX20, DDX60, DECR1, DEDD, DENND2A, DENND2D, DHFR2, DHODH, DHPS, DHRS2, DHRS7C, DHTKD1, DHX38, DICER1, DIPK2A, DISC1, DISP1, DKK1, DKK3, DLC1, DLK1, DLL1, DLL4, DMD, DMPK, DMTN, DNAH17, DNAJB4, DNAJB6, DNM1L, DNMT1, DNMT3A, DOCK7, DOHH, DPEP1, DPH1, DPM3, DPYD, DPYSL2, DRD4, DSE, DSG1, DSP, DST, DSTN, DTL, DTNBP1, DUSP19, DUSP4, DUSP6, DVL2, DYNC1I2, DYNC1LI1, DYNC2H1, DYNC2LI1, E2F5, E2F7, E2F8, EAPP, EARS2, ECE1, ECHS1, EDA, EDN1, EDNRB, EEF1D, EEF2, EFNA5, EGF, EGLN1, EGR1, EIF2AK1, EIF2AK4, EIF2B1, EIF2B3, EIF2B4, EIF2B5, EIF3B, EIF3G, EIF4A3, EIF4E, EIF4G3, EIF4H, EIF5A, EIF5A2, ELMOD2, EMD, EMG1, EML4, EMP2, ENC1, ENG, ENPEP, ENTPD5, ENY2, EPAS1, EPB41L5, EPB42, EPHA2, EPHA3, EPHA4, EPHA5, EPHA7, EPHB2, EPHX2, EPRS1, EPS8, ERAP2, ERCC1, ERCC4, EREG, ERF, ERLEC1, ERN1, ERRFI1, ESD, ESR2, ESRRA, ESRRG, ETFDH, ETS1, ETV4, ETV5, EXOC6, EXOSC8, EYA1, EYA2, F2R, F2RL1, FA2H, FABP4, FADD, FAM111A, FAM162A, FAM20C, FANCD2, FARS2, FASTKD1, FASTKD2, FAU, FBLN5, FBN1, FBP1, FBXL2, FBXO2, FBXO31, FBXW7, FCER1A, FCER1G, FCGRT, FECH, FEM1B, FER, FES, FGF1, FGF10, FGF2, FGF23, FGF5, FGF7, FGF9, FGFR1, FGFR3, FGFR4, FIS1, FITM1, FKBP1B, FLT1, FLVCR1, FMR1, FN1, FNBP1L, FNDC5, FNTA, FOS, FOSL1, FOSL2, FOXC1, FOXC2, FOXD2, FOXM1, FOXN2, FOXO4, FOXP1, FOXP2, FOXQ1, FOXS1, FPGT, FURIN, FUT1, FUT7, FUT8, FXN, FYN, FZD1, FZD2, FZD3, FZD4, FZD6, FZD7, G6PD, GAA, GAB1, GAB2, GABPA, GABRA4, GAD1, GAD2, GADD45A, GADD45B, GAL3ST1, GAPDH, GAS1, GATA1, GATA2, GATA3, GATA4, GATA6, GATAD2A, GATC, GBA1, GBX2, GCDH, GCK, GCLC, GCNT1, GCNT3, GDF5, GDNF, GET3, GFRA2, GHR, GHRL, GIMAP5, GIN1, GJA1, GJA4, GLCE, GLE1, GLMN, GLO1, GLRX2, GNA13, GNA15, GNAQ, GNAS, GNAT3, GNG2, GNG7, GNL1, GNMT, GOPC, GOT1, GPAM, GPAT4, GPC3, GPD1, GPD1L, GPER1, GPM6B, GPR161, GPR173, GPRASP3, GPX1, GRB10, GRB2, GREM1, GRIK1, GRIK2, GRIK3, GRIK5, GRIN2A, GRM6, GSK3A, GSK3B, GSTO1, GSTP1, GTF2A1, GTF2H3, GTF3C3, GTF3C4, GUCY1A1, HAAO, HAND1, HAND2, HARS1, HAS1, HAS2, HAUS3, HAX1, HCN1, HDAC1, HDAC6, HEG1, HES1, HEXB, HEY1, HEY2, HEYL, HFE, HHEX, HIF1A, HLA-A, HLA-B, HLA-C, HLA-DOB, HLA-DRB1, HLA-E, HLA-G, HMBS, HMG20B, HMGA1, HMGCR, HMOX1, HNMT, HOGA1, HOMER1, HOXA3, HOXA5, HP, HPS4, HPSE, HRC, HSD17B11, HTRA2, HTT, HVCN1, HYAL2, ICAM1, ICOSLG, ID1, IDH3B, IFI16, IFI6, IFIT2, IFITM1, IFITM2, IFITM3, IFNG, IFT52, IFT74, IGF2, IGFBP3, IGFBP5, IGFBP7, IKZF1, IKZF3, IL10, IL12A, IL12B, IL12RB1, IL15RA, IL18, IL18BP, IL1B, IL1R1, IL1RN, IL20RB, IL27, IL31RA, IL33, IL4R, IL6, IL6R, IL6ST, IL7R, ILF3, INCENP, INHA, INHBA, INPP4B, INPP5D, INPP5J, INSIG2, INTS13, IP6K3, IPCEF1, IPO11, IQCB1, IQGAP1, IRAK2, IRF1, IRF5, IRF7, IRS1, IRS2, IRX1, IRX2, ISG15, ISG20, ISL2, ITGA2, ITGA4, ITGA5, ITGB3, ITK, ITPK1, ITPKB, ITPR1, ITPRIP, IWS1, JAG1, JAG2, JAK2, JAK3, JDP2, JKAMP, JPH2, JUN, JUNB, JUND, JUP, KANK1, KARS1, KAT2B, KCNE1, KCNE2, KCNH2, KCNJ2, KCNMB4, KCNQ1, KDM1B, KDM2B, KDM3A, KDR, KEAP1, KHDRBS1, KHSRP, KIF11, KIF13B, KIF16B, KIF22, KIF26A, KIF27, KIF2C, KIF5B, KIT, KITLG, KLC1, KLF15, KLF2, KLHL6, KLK6, KLKB1, KMT2A, KPNA1, KPNA3, KPNA4, KPNA5, KYAT1, KYAT3, KYNU, L3MBTL1, LAG3, LCE1B, LCK, LDB1, LDLRAP1, LEO1, LGALS3BP, LGR4, LIF, LILRB1, LIMA1, LIMD1, LIMK1, LIPG, LLGL2, LMF1, LMNA, LMTK1, LONP1, LOX, LOXL1, LPAR1, LPL, LRP1, LRP6, LRPPRC, LRRC17, LRRC32, LRRK2, LTBR, LTF, LY6E, LYL1, LYST, LZTFL1, LZTS2, MAEA, MAF, MAF1, MAFA, MAGOH, MALT1, MAML2, MAN1C1, MAN2A1, MAP1S, MAP2, MAP2K4, MAP2K7, MAP3K1, MAP3K11, MAP3K12, MAP3K2, MAP3K4, MAP3K5, MAP3K7, MAP4K1, MAP4K5, MAPK14, MAPK3, MAPK8, MAPK8IP2, MAPK8IP3, MAPK9, MAPKAPK2, MAPT, MARK4, MASTL, MAT2A, MAT2B, MATN1, MAU2, MAVS, MB, MCHR1, MCUR1, MDFIC, MDGA1, MDH1, MDH2, MECOM, MECP2, MED1, MED12, MED14, MED17, MED23, MED7, MEF2C, MEF2D, MEI1, MELTF, MESP1, MEST, METAP1, MEX3D, MFF, MGRN1, MITF, MLXIPL, MLYCD, MMP14, MMRN2, MPO, MPV17, MR1, MRAP2, MRE11, MST1R, MSX1, MT1A, MT1M, MTF2, MYD88, MYH10, MYH14, MYH9, MYLK2, MYLK3, MYO1C, MYO5A, MYO6, MYO7A, MYRF, N4BP1, NAB2, NACA, NAV1, NBL1, NBN, NCBP1, NCK1, NCK2, NCKAP1L, NCOA2, NCR1, NCR3, NDFIP1, NDUFA13, NECTIN2, NEDD4, NEDD4L, NEFH, NEK8, NELFA, NEUROD1, NEUROG3, NFAM1, NFATC1, NFATC2, NFE2, NFE2L2, NFIB, NFKB2, NFKBIA, NFKBIE, NGF, NGFR, NHEJ1, NHERF1, NIN, NKAP, NKX6-2, NLE1, NLGN1, NLRP1, NLRX1, NME4, NMNAT1, NMNAT2, NMUR2, NOD1, NOD2, NODAL, NOL11, NOS1, NOS2, NOTCH1, NOTCH2, NOTCH3, NOTCH4, NPHP3, NPPC, NPR2, NQO1, NR1D1, NR1H2, NR1H3, NR1I3, NR2C2, NR2F1, NR4A3, NRP1, NRP2, NSMF, NTRK2, NUDT12, NUDT21, NUFIP1, NUMB, NUP133, NUP160, NUP54, NUP58, NXN, OAS3, OAT, OGA, OGDH, OMA1, OPCML, OSBPL11, OSM, OSR1, OSR2, P2RX1, P2RX2, P2RX3, P2RX7, P2RY1, P2RY12, P4HB, PABPC1, PAF1, PAFAH1B1, PAK1, PAN3, PANK1, PAPOLG, PARK7, PARP10, PAX6, PCBD1, PCM1, PCYOX1, PDCL3, PDE1B, PDE2A, PDE3B, PDE4A, PDE4B, PDE4D, PDGFA, PDGFB, PDGFRA, PDGFRB, PDHA1, PEA15, PEX1, PEX12, PEX13, PEX19, PEX2, PEX5, PFDN2, PFKFB2, PFKFB3, PFKL, PGAP1, PGLS, PGLYRP1, PGR, PHB2, PHF8, PHGDH, PIAS3, PIAS4, PID1, PIGB, PIGC, PIGL, PIK3CD, PIK3CG, PIK3IP1, PIK3R1, PIM1, PIM3, PINK1, PIR, PIWIL2, PKD1, PKD2, PKDREJ, PKP2, PLA2G1B, PLA2G4A, PLAUR, PLCB1, PLCG1, PLEK, PLEKHA2, PLK3, PLK4, PLSCR1, PLXNA4, PLXNB1, PLXND1, PMAIP1, PMP22, PMS2, PNMT, POLA1, POLE, POLR2E, POLR2F, POLR2L, POLR3B, POLR3E, POLR3F, POR, POT1, POU2F2, POU2F3, PPARA, PPARD, PPARG, PPARGC1A, PPCS, PPIF, PPP1R2, PPP1R35, PPP1R3C, PPP2CA, PPP3R1, PPT1, PRAF2, PRDM1, PRDX5, PRICKLE1, PRIM2, PRKAA1, PRKAG2, PRKCB, PRKD1, PRKD2, PRKG1, PRLH, PRMT1, PROX1, PRPF31, PRPF6, PSEN1, PSMA4, PSMA7, PSMB10, PSMB5, PSMB6, PSMB7, PSMB9, PSMC4, PSMC5, PSMC6, PSMD3, PSMD4, PSME2, PSRC1, PTEN, PTGDR, PTGS2, PTK2, PTK2B, PTPN22, PTPN6, PTPRC, PTPRJ, PTPRO, PTRH2, PXN, PYCARD, RAB10, RAB27A, RAB34, RAB3A, RAB43, RAC1, RACGAP1, RAD1, RAD50, RAD51C, RAD52, RAD9A, RAMP2, RAP2A, RAP2B, RAPGEF2, RARA, RARB, RARG, RASA1, RASD2, RB1, RBFOX2, RBM24, RBMX, RBPJ, RDH10, REEP1, RELA, REST, RETN, RFC4, RFTN1, RFX3, RIDA, RIPK1, RIPK3, RNF168, RNF4, RNPS1, ROBO1, ROR2, RPA1, RPA2, RPA3, RPAIN, RPGRIP1L, RPL10, RPL11, RPL12, RPL13A, RPL14, RPL18A, RPL19, RPL23, RPL24, RPL27, RPL28, RPL31, RPL32, RPL34, RPL35, RPL35A, RPL36, RPL37, RPL37A, RPL38, RPL41, RPL8, RPLP1, RPLP2, RPS10, RPS11, RPS12, RPS13, RPS14, RPS15, RPS16, RPS20, RPS21, RPS23, RPS25, RPS29, RPS3, RPS5, RPS6KA2, RPS6KA5, RPS8, RPS9, RSPO1, RUNX1, RXRB, RYK, SASH3, SCN2B, SCN3A, SCN5A, SELP, SEMA3A, SEMA4F, SEMA5A, SEMA7A, SENP1, SENP2, SENP6, SEPHS2, SERPINE1, SETD2, SF1, SF3A1, SFRP2, SGPP1, SHARPIN, SIN3A, SIPA1, SIRT4, SKP2, SLAMF8, SLC12A2, SLC15A3, SLC17A7, SLC19A1, SLC20A1, SLC23A2, SLC25A10, SLC25A12, SLC25A17, SLC25A19, SLC25A24, SLC25A6, SLC26A11, SLC26A6, SLC30A1, SLC30A10, SLC7A11, SLC7A2, SLIRP, SLIT2, SLPI, SMAD3, SMAD4, SMARCA2, SMARCA4, SMARCAD1, SMG6, SMG7, SNCG, SNUPN, SOX17, SOX18, SOX2, SP1, SP3, SPAG9, SPAST, SPEF2, SPHK1, SPI1, SPINK1, SPR, SPTBN5, SPTSSA, SQOR, SRC, SREBF1, SRGN, SRPX2, SRSF4, SSC5D, SSTR1, ST3GAL5, ST3GAL6, ST6GAL1, ST6GALNAC5, ST6GALNAC6, ST8SIA2, STAR, STAT5A, STAT5B, STAT6, STC2, STUB1, SUDS3, SULF1, SULT1A1, SUPT6H, SYK, SZT2, TACR1, TAF2, TAOK2, TAP2, TBC1D10A, TBXA2R, TCAP, TCF4, TCF7L1, TEK, TENT4B, TERF1, TERF2, TERF2IP, TET1, TFAP2C, TFAP4, TGFB1, TGFB2, THOC5, TIA1, TICAM1, TINF2, TLE5, TLR1, TLR2, TLR3, TLR4, TLR5, TLR6, TMEM176A, TMEM176B, TMEM204, TMSB10, TMSB15A, TMSB15B, TMSB4X, TMTC3, TNFAIP3, TNFRSF1B, TNFRSF21, TNFRSF4, TNFSF4, TNIP2, TNKS, TNNT2, TOLLIP, TOMM7, TPR, TRIB3, TRIM2, TRIM28, TRPC1, TRPV3, TTC8, TUT7, TWIST2, UBA2, UBXN1, UGDH, UGP2, USF1, VASH1, VPS33B, WARS1, YOD1, ZFPM1

Column: oncotarget-09-1063-s002.xlsx-Heart_Left_Ventricle_GO-Unnamed_1
Caption: pairs of all tissues based on GO terms and KEGG pathways were shown in **Supplementary Table 1**
Genes (1610): ACVR2A, ACVR2B, ADCYAP1, ADH4, ADH6, ADIPOQ, AGTR1, AKAP5, AKT2, ALDH1A1, ALDH1L2, ALDH2, ALDH5A1, ALDH7A1, ALDH9A1, ALS2, AMOT, AMOTL1, AMPD3, ANKRD26, ANXA3, APBA1, APC, APH1B, APLN, APOA1, APOA2, APOA4, APOBEC3G, APOC1, ARF6, ARFGEF1, ARHGAP6, ARL1, ARL6, ARV1, ASAP2, ASNSD1, ASPG, ATG5, ATP6V1H, ATP9B, ATXN2, AXL, AZGP1, BBS2, BBS4, BBS7, BCAT2, BCL2, BMI1, BMP2, BMP5, BMP6, BNC1, BST2, BTG1, C1QTNF1, C1QTNF2, C1QTNF6, C2CD5, C5, C7, CA2, CACNA1C, CACNA1G, CAPN3, CAPN7, CAPRIN2, CARD11, CARD8, CARD9, CARTPT, CAT, CAV1, CAV2, CCK, CCL2, CCL21, CCR2, CCR7, CCRL2, CD34, CD36, CD38, CD40, CD81, CDC16, CDC37, CDC40, CDC50A, CDK5R2, CEBPB, CEL, CENPH, CFD, CGA, CHCHD10, CHEK1, CHRFAM7A, CHRM2, CHRNB1, CIB1, CLEC4M, CNOT6L, CNTN2, COL1A1, COL1A2, COL5A1, COL6A1, COL6A2, COLEC12, COPS6, COPS8, COQ3, COQ7, COX14, COX15, COX17, COX4I1, COX5A, COX5B, COX6A2, COX6B1, COX6C, COX7A1, COX7B, COX7C, COX8A, COXFA4, CPEB2, CPEB3, CPEB4, CPS1, CPSF2, CPSF3, CPT1A, CRIPTO, CROT, CSF1, CSGALNACT2, CSNK1E, CSNK2B, CST3, CTNNB1, CTNND1, CTSS, CUBN, CUL3, CX3CL1, CXCR4, CYBA, CYC1, CYGB, CYP17A1, CYP1A1, CYP2C8, CYP39A1, CYP4B1, CYSLTR1, CYSLTR2, DAB1, DAB2IP, DAPK1, DBH, DCAF1, DCN, DENND4C, DENND6A, DHRS7C, DISC1, DLC1, DLST, DMD, DMTN, DNAH11, DNM1L, DNMT1, DNMT3A, DNMT3B, DNPH1, DOCK1, DOCK2, DOCK7, DPCD, DPH5, DPYSL2, DRD4, DSE, DTYMK, DVL2, DYNC2H1, ECE1, ECHS1, EDNRB, EEF1D, EGF, EGFR, EGR1, EHHADH, EIF2B4, EIF5A, EIF5A2, EIF5AL1, ELL, ELOB, EMD, EML4, EMP2, ENC1, ENG, ENPEP, ENPP2, EPAS1, EPHA2, EPHA3, EPHB1, EPHB3, EPRS1, EPS8, ERC1, ERCC4, ERCC5, ERF, ESRRA, ETFDH, ETS1, ETV5, F2R, F2RL1, FAIM2, FAM111A, FANCM, FAS, FASTKD1, FAU, FBLN5, FBN2, FBP1, FBXO31, FBXO9, FECH, FEM1B, FGF10, FGFR2, FGFR3, FGFR4, FICD, FIS1, FITM2, FKBP1B, FLT3LG, FLVCR2, FNTB, FOSL2, FOXC1, FOXC2, FOXF2, FOXL1, FOXN2, FOXP1, FOXP2, FOXS1, FPGS, FTO, FUT8, FYN, FZD1, FZD6, GAA, GABPA, GAD2, GADD45B, GADD45G, GAPDH, GAS6, GATA2, GATA4, GATC, GCAT, GCC2, GCDH, GCSAM, GET4, GFM1, GFM2, GFPT2, GFUS, GGACT, GGT1, GHR, GJA1, GJA4, GLA, GLCE, GLE1, GLMN, GLS, GLUL, GMPR, GNA15, GNAQ, GNAS, GNG7, GNMT, GOT1, GOT2, GPC3, GPD1L, GPER1, GPHN, GPI, GPM6B, GPR143, GPX1, GPX4, GREM1, GRIN1, GRIN2C, GRM8, GSK3B, GSN, GSPT2, GSTP1, GTF2H3, GTF3C5, GUK1, HAGHL, HARS2, HAS2, HAS3, HAUS3, HAX1, HDAC1, HDAC4, HDAC7, HELLS, HES1, HEY2, HHEX, HIBADH, HIBCH, HIF1A, HILPDA, HLA-A, HLA-B, HLA-C, HLA-E, HMGA1, HMGB2, HMGCR, HMGCS2, HMOX1, HMOX2, HNMT, HOMER2, HOXA2, HOXA3, HPRT1, HPS4, HPSE, HPX, HRC, HSD11B2, HSD17B1, HSD17B11, HSD17B4, HSPA5, HSPB1, HTR1B, HTR2B, HTT, IARS2, ICAM1, IDH2, IDH3B, IFI16, IFITM1, IFITM2, IFITM3, IFNAR2, IFT74, IGF2, IGFBP3, IGFBP5, IKZF1, IKZF3, IL10, IL12RB1, IL15RA, IL18, IL1B, IL1RN, IL23A, IL27, IL33, IL4R, IL6, IL7R, ILF3, ILK, IMPACT, INCENP, ING2, INHBA, INHBB, INPP4B, INPP5D, INS, INSIG1, IRAK2, IRF4, IRF7, IRS1, IRX2, ISG20, ITCH, ITGA4, ITGA6, ITGAL, ITGB2, ITGB3, ITK, ITPR1, ITPR2, IWS1, JAG1, JAG2, JAK2, JAK3, JKAMP, JUN, JUNB, JUP, KANK1, KCNAB1, KCNE1, KCNE2, KCNH2, KCNJ2, KCNJ8, KCNK6, KCNMA1, KCNMB4, KCNN4, KCNQ1, KDM1A, KDM2B, KDM3A, KDR, KEAP1, KHSRP, KIF11, KIF14, KIF22, KIF26A, KIF2A, KIF2C, KIF5B, KIF7, KIT, KITLG, KLB, KLF15, KLF2, KLHL41, KLK14, KMT2A, KPNA5, KRIT1, KYNU, LAG3, LAMTOR1, LAMTOR5, LARGE1, LARS1, LCA5, LCP1, LDB1, LDHC, LDLRAP1, LEF1, LGR4, LIF, LILRB1, LLGL2, LMF1, LMNA, LMO2, LONP2, LOXL2, LPAR1, LPL, LPXN, LRP1, LRP5, LRPAP1, LRPPRC, LRRC32, LRRK2, LRSAM1, LTA4H, LTBP3, LTF, LXN, LY6E, LYL1, LYST, LZTFL1, LZTS2, MAD1L1, MAD2L2, MAFA, MAFF, MAGI2, MAGOH, MALT1, MAML1, MAN2B2, MAOA, MAOB, MAP10, MAP2, MAP2K7, MAP3K1, MAP3K10, MAP3K11, MAP3K14, MAP3K2, MAP3K4, MAP3K5, MAP4K1, MAP4K2, MAP4K5, MAP7, MAP9, MAPK1, MAPK14, MAPK3, MAPK8, MAPK8IP1, MAPK8IP2, MAPK9, MAPKAPK2, MAPT, MASTL, MAT2B, MAVS, MB, MBD5, MBIP, MCAM, MCCC1, MCCC2, MCM3AP, MCOLN2, MDFIC, MDH2, MDK, ME3, MECOM, MECP2, MED1, MED12, MEF2A, MEF2C, MEFV, MELTF, MEN1, MEOX1, MERTK, MESP1, MEST, MEX3D, MFF, MFN2, MGARP, MGRN1, MGST1, MGST2, MICALL1, MID1IP1, MIF4GD, MITF, MIXL1, MKKS, MLXIPL, MLYCD, MMP14, MMP19, MMP2, MMRN2, MMUT, MNAT1, MOB1B, MOCS3, MPHOSPH9, MPO, MPP7, MPV17, MR1, MRE11, MRM2, MRPL44, MSX1, MT1A, MT1F, MT1G, MT1H, MT1X, MT2A, MTA1, MTCH1, MTCL2, MTF2, MTG1, MTM1, MTMR2, MTOR, MTREX, MYC, MYD88, MYH10, MYH14, MYLK, MYLK3, MYO1C, MYO5A, MYO6, MYOCD, MYORG, MYRF, NAA50, NAB2, NACA, NAPA, NARS1, NARS2, NAV1, NBL1, NBN, NCAPD3, NCAPG2, NCBP1, NCF1, NCF2, NCK1, NCKAP1, NCKAP1L, NCR1, NDFIP1, NDNF, NDRG2, NDST2, NDUFA1, NDUFA13, NDUFA3, NDUFB1, NDUFB10, NDUFB11, NDUFB2, NDUFB4, NDUFB9, NDUFS6, NDUFS7, NDUFS8, NDUFV1, NDUFV3, NECTIN2, NECTIN3, NEDD1, NEDD4, NEDD4L, NEUROD1, NFATC1, NFE2L2, NFIB, NFKB2, NFKBIA, NFKBIB, NGF, NGFR, NHEJ1, NID1, NLRP1, NLRP3, NLRX1, NME6, NME7, NMNAT2, NOA1, NOD1, NOD2, NODAL, NOL11, NOS1, NOTCH1, NOTCH3, NPEPPS, NPFF, NPHP1, NPHP3, NPHP4, NPM1, NPPC, NPR3, NR1D2, NR1H3, NR1I3, NR2F2, NR4A1, NR4A2, NRP1, NRP2, NSD1, NSD2, NSL1, NSMF, NTRK3, NUDT1, NUDT12, NUDT7, NUMA1, NUMB, NUMBL, NUP155, NUP160, NUP37, NXN, NXT1, OAZ2, OCLN, OGA, OGDH, OMA1, OMG, OPA1, OPN4, OSBPL11, OSBPL8, OSER1, OSM, OSR1, OSR2, OTUB1, OXCT1, OXT, OXTR, P2RX2, P2RX4, P2RX5, P2RX6, P2RX7, P2RY1, P2RY12, P2RY2, PACSIN2, PAF1, PAFAH1B1, PAIP2, PALM, PAN3, PANK1, PARK7, PARP1, PARP10, PARP4, PARP9, PASK, PATL2, PAX6, PAX8, PCCA, PCID2, PCK2, PCSK5, PDCD1LG2, PDCD6, PDCL, PDCL3, PDE1B, PDE2A, PDE3B, PDE4B, PDE5A, PDE7B, PDE8A, PDGFA, PDGFB, PDGFRA, PDGFRB, PDK2, PDK4, PDP1, PDXK, PDXP, PDZK1, PEAR1, PEG3, PELI1, PELI2, PEX11A, PEX13, PEX14, PEX2, PEX5, PEX6, PFDN2, PFKFB2, PFKFB3, PFKFB4, PGAM5, PGAP1, PGD, PGLYRP1, PGR, PHACTR4, PHB1, PHETA2, PHF1, PHF19, PHGDH, PHIP, PIAS2, PICALM, PID1, PIGB, PIGL, PIGV, PIK3CA, PIK3CD, PIK3CG, PIK3IP1, PIK3R1, PIM3, PIN1, PINK1, PIR, PKD2, PKN1, PKP2, PKP3, PLA2G1B, PLA2G5, PLA2R1, PLAT, PLCB1, PLCE1, PLCG1, PLEK, PLEKHG5, PLN, PLOD3, PLPP3, PLSCR1, PLXNA4, PLXND1, PMAIP1, PMF1, PML, PNP, PNPLA2, PODXL, POFUT2, POLR2B, POLR2E, POLR2F, POLR2I, POLR2K, POLR2L, POLR3B, POLR3E, POLR3F, POM121, PON3, POR, POT1, POU2F2, POU5F1, PPARA, PPARD, PPARG, PPARGC1A, PPAT, PPCDC, PPCS, PPHLN1, PPIF, PPM1A, PPM1B, PPP2CB, PPP2R1A, PPP2R3C, PPP2R5A, PPP3CA, PPP3CB, PPP3R1, PPT1, PRDM1, PRDM16, PRDX2, PRDX5, PRICKLE1, PRKAA1, PRKAA2, PRKCA, PRKCB, PRKCD, PRKCH, PRKCZ, PRKD1, PRKD2, PRLH, PRMT1, PRMT6, PROX1, PRPF31, PRPF6, PRPS2, PSAT1, PSD4, PSEN1, PSMA2, PSMA4, PSMA7, PSMB10, PSMB4, PSMB5, PSMB6, PSMB7, PSMB8, PSMB9, PSMC2, PSMC3, PSMC4, PSMC5, PSMC6, PSMD1, PSMD12, PSMD13, PSMD14, PSMD2, PSMD3, PSMD4, PSMD5, PSMD6, PSMD7, PSME1, PSME2, PSME4, PSRC1, PTAFR, PTBP3, PTCD3, PTCH1, PTEN, PTGDR, PTGDS, PTGER2, PTGER4, PTGIR, PTGIS, PTGS2, PTH1R, PTK2, PTPN11, PTPN2, PTPN22, PTPN6, PTPRC, PTPRJ, PTPRM, PTPRN, PTPRO, PTPRS, PUM2, PXN, PYCARD, PYCR2, QRSL1, RAB10, RAB11A, RAB11FIP2, RAB17, RAB1A, RAB23, RAB35, RAB3B, RAB6A, RAB7A, RAC1, RAC3, RACK1, RAD1, RAD21, RAD50, RALGAPA1, RALGAPB, RAMP1, RAMP2, RANBP1, RAP1A, RAP1B, RAP2A, RAP2B, RAPGEF2, RARA, RARB, RARG, RARRES2, RARS1, RASD1, RASD2, RASGRP3, RASIP1, RB1, RBKS, RBL1, RBL2, RBM10, RBM15, RBM26, RBM38, RBM4, RBMX, RBPJ, RCC2, RDH10, RDX, RECK, REEP1, RELA, RELB, RELN, RERE, REST, RET, RETN, REV3L, RFX3, RGL1, RGS1, RHNO1, RHOB, RHOT1, RILPL1, RIPK2, RIPK3, RNASE10, RNASEH2B, RNASEL, RNF128, RNF135, RNF14, RNF144B, RNF168, RNF4, RNF8, RNPS1, ROBO1, ROMO1, RORB, RORC, RPA1, RPA2, RPGRIP1L, RPL10, RPL10A, RPL11, RPL12, RPL13A, RPL14, RPL19, RPL23, RPL23A, RPL24, RPL27, RPL27A, RPL31, RPL32, RPL35A, RPL36, RPL37, RPL37A, RPL38, RPL4, RPL41, RPLP1, RPLP2, RPS10, RPS11, RPS12, RPS13, RPS14, RPS15, RPS16, RPS21, RPS23, RPS24, RPS25, RPS29, RPS5, RPS6KA1, RPS6KA2, RPS6KA5, RPS6KB2, RPS9, RSF1, RTN3, RTN4, RUNX1, RUNX2, RUNX3, RXRB, RYR2, SAC3D1, SAP30, SAR1B, SARM1, SASH3, SAT1, SATB1, SBDS, SCAP, SCARA5, SCARF1, SCN1B, SCN3A, SCN5A, SCP2, SDS, SEC23A, SEC24B, SEC61A2, SEH1L, SELENOP, SELPLG, SEMA3A, SEMA3C, SEMA3F, SEMA5A, SEMA6D, SENP1, SENP6, SEPSECS, SERPINB7, SERPINE1, SERPINE2, SETD2, SETDB2, SF1, SF3A3, SFRP2, SFRP4, SFTPC, SFTPD, SGIP1, SGO2, SH2D1A, SHMT1, SIDT2, SIK1, SIN3B, SIPA1, SIPA1L1, SIRT1, SIRT2, SIRT4, SKIC8, SKIL, SKP2, SLAIN2, SLAMF7, SLAMF8, SLBP, SLC11A2, SLC12A6, SLC1A1, SLC20A1, SLC20A2, SLC22A17, SLC23A2, SLC25A10, SLC25A13, SLC25A14, SLC25A17, SLC25A24, SLC25A3, SLC25A6, SLC26A6, SLC26A9, SLC27A1, SLC27A5, SLC30A1, SLC30A2, SLC30A3, SLC35A3, SLC35A5, SLC35B3, SLC35B4, SLC35D2, SLC35H1, SLC46A1, SLC4A3, SLC4A5, SLC52A2, SLC6A1, SLC7A10, SLC7A11, SLC8A1, SLC9A1, SLIRP, SLIT2, SLITRK6, SLPI, SLU7, SMAD2, SMAD3, SMAD4, SMAD5, SMAD6, SMARCA2, SMARCA4, SMARCA5, SMARCAD1, SMARCC2, SMARCD1, SMARCD2, SMARCE1, SMC2, SMC3, SMC5, SMG6, SMG7, SMO, SMYD1, SNAI1, SNAI2, SNCA, SNCG, SNRPD3, SNRPF, SNW1, SNX10, SOAT1, SOCS3, SOCS4, SOCS5, SOD1, SOD2, SORBS1, SOX11, SOX17, SOX18, SOX5, SOX7, SOX8, SP1, SP3, SPAG9, SPART, SPAST, SPDEF, SPDL1, SPDYA, SPEF2, SPHK1, SPHK2, SPI1, SPIDR, SPINK1, SPIRE2, SPN, SPP1, SPRED1, SPTBN5, SPTLC1, SPTLC2, SRA1, SRC, SREBF1, SRGN, SRP9, SRPX, SRSF1, SRSF10, SRSF2, SRSF4, SRSF9, SSBP3, SSTR2, ST3GAL5, ST3GAL6, ST6GALNAC1, ST6GALNAC6, ST8SIA1, ST8SIA2, ST8SIA4, ST8SIA6, STAR, STARD3, STAT1, STAT3, STAT5A, STAT5B, STAT6, STC1, STC2, STK11, STK4, STMN1, STMN3, STOML2, STRADB, STRN3, STUB1, STX11, STX1A, STX5, STXBP3, SUCLG1, SUDS3, SUFU, SULF1, SULF2, SULT1A4, SULT1B1, SUOX, SUPT5H, SUPT6H, SUPV3L1, SYCP2, SYCP3, SYK, SYNE1, SYP, SYTL4, TAB1, TAB3, TAC1, TACC3, TACR1, TACR2, TAF9B, TAL1, TAOK2, TAOK3, TAP1, TAP2, TAS1R3, TBCA, TBCD, TBCE, TBK1, TBL3, TBPL1, TBX18, TBX2, TBX20, TBX3, TBX5, TBXA2R, TCAP, TCEA1, TCF21, TCF3, TCF7L2, TCN2, TEAD1, TEK, TERF1, TERF2, TESC, TESK2, TET1, TET2, TET3, TFAM, TFAP2A, TFB2M, TFEC, TFRC, TGFB1, TGFB3, TGFBR1, TGFBR2, TGFBR3, TGIF2, TH, THAP9, THBD, THBS1, THOC1, THOC7, THRA, THRAP3, THSD4, TIA1, TICAM1, TICAM2, TIE1, TIMM9, TIPRL, TKT, TLR1, TLR2, TLR3, TLR4, TLR5, TLR6, TLR8, TMC8, TMF1, TMLHE, TMSB15B, TMSB4X, TNC, TNF, TNFAIP3, TNFRSF10B, TNFRSF11A, TNFRSF14, TNFRSF1A, TNFRSF1B, TNFRSF21, TNFRSF4, TNFRSF9, TNFSF10, TNFSF13, TNFSF4, TNFSF9, TNIP1, TNIP2, TNIP3, TNKS, TNKS2, TNNT1, TNNT2, TNRC6A, TNXB, TOB1, TOLLIP, TOM1L1, TOMM40, TOMM7, TOMM70, TP63, TPGS1, TPH1, TPM1, TPO, TPP2, TPR, TPT1, TRA2B, TRAF3IP2, TRAT1, TRDMT1, TREH, TRERF1, TRH, TRIB1, TRIM14, TRIM2, TRIM24, TRIM25, TRIM28, TRIM33, TRIM5, TRIM56, TRIM62, TRIM63, TRIM72, TRIP11, TRIP6, TRPA1, TRPC1, TRPM6, TRPS1, TRPV3, TRPV4, TSC22D3, TSEN15, TSFM, TSHZ3, TSKU, TSPO, TSR2, TST, TTC28, TTC8, TTK, TTN, TUBA1A, TUBGCP3, TUFM, TUT4, TWF1, TWIST1, TWIST2, TYMS, U2AF1, UBA2, UBA52, UBB, UBE2B, UBE2D1, UBE2E1, UBE2G2, UBE2I, UBE2M, UBE2S, UBE3A, UBR2, UBXN1, UCN, UFL1, UFM1, UGCG, UGGT2, UGP2, UGT2B4, UMPS, UNC93B1, UPF1, UPP1, UQCC2, UQCR11, UQCRB, UQCRC1, UQCRQ, UROS, USF2, USP16, USP28, USP46, USP6NL, USP7, USP9X, UTP20, UTS2R, UTY, VASH2, VAV3, VCAM1, VCAN, VEGFA, VEGFB, VEGFC, VEGFD, VHL, VIM, VIP, VIPR2, VPS33B, VPS35, VPS4B, VPS52, VRK1, VSX1, WARS2, WAS, WASHC2C, WASL, WBP2NL, WDR12, WNK4, WNT10B, WNT2, WNT4, WNT5A, WNT5B, WNT6, WRN, WT1, WWTR1, XBP1, XCL1, XPNPEP3, XPO1, XPO4, XPO7, XRCC6, YARS2, YWHAZ, ZAP70, ZBED3, ZBTB1, ZBTB46, ZC3H12A, ZC3H12D, ZC3HAV1, ZFHX3, ZFP36, ZFP36L2, ZFP57, ZFP90, ZFPM1, ZFPM2, ZFYVE16, ZNF205, ZNF268, ZNF385A, ZNF503, ZNF639, ZNF675, ZNF703, ZP3, ZRANB1, ZSCAN4

Column: oncotarget-09-1063-s002.xlsx-Heart_Left_Ventricle_KEGG-Table_S1_6_The_liquid_associated_gene_pairs_sorted_by_their_appearance_times_for_the_Heart_Left_Ventricle_tissue_at_KEGG_pathways
Caption: pairs of all tissues based on GO terms and KEGG pathways were shown in **Supplementary Table 1**
Genes (170): AACS, ABAT, ABL1, ACACB, ACSS1, ACSS2, ACSS3, ACY1, ADAM17, ADH4, ADSS1, AKT2, ALDH1A3, ALDH1B1, ALDH2, ALDH3A2, ALDH6A1, ALDH7A1, ALDH9A1, ALDOA, ANAPC11, ANAPC4, APH1A, APH1B, APOL1, ARHGEF2, ARPC1B, ARPC4, ARPC5, ATOX1, ATP1A1, ATP1A2, ATP1A3, ATP1B2, B3GNT7, B4GALT3, BCAT1, BCAT2, BDH1, BIRC3, CACNA1C, CACNA1D, CACNA2D1, CACNA2D3, CACNB2, CACNB4, CACNG4, CAMK2D, CARD9, CASP1, CASP10, CAT, CCL11, CCL2, CCR4, CD3E, CD86, CDC16, CDC37, CDC40, CEPT1, CHST14, CHST2, CKM, CLDN5, COX4I1, COX5B, COX6A2, COX7C, COX8A, COX8C, CPS1, CREB1, CROT, CSNK1E, CUL2, CXCL1, CXCL12, CXCL3, CXCL6, DARS1, DARS2, DCLRE1C, DHFR2, DPYD, DTX1, DTX4, DUSP4, DVL2, ECHS1, ELMO1, EMD, EML4, EPRS1, ERCC4, ETS1, F2RL1, FAR1, FARS2, FGF5, FLNB, FPGT, FZD6, GAB2, GANAB, GATC, GLCE, GNAI1, GNAQ, GOT1, GOT2, GPX1, GRIA2, GUSB, HADHA, HERC3, HMOX2, ICAM1, IL12A, IL33, IL6, INPP5D, ITGB1, ITGB7, ITK, KLHL9, LDHB, LIAS, LIG4, LPCAT2, LY96, MAML1, MAML2, MAN2B1, MAP2K7, MAP3K1, MAP3K11, MFSD8, MGRN1, MLYCD, NEUROD1, NFKB2, NFKBIA, NHEJ1, NXT1, OCLN, PIGB, PIK3R1, PLA2G12A, POLR2B, POLR2E, POLR2F, POLR2I, POLR2J2, POLR2J3, POLR2L, POLR3B, PREX1, PRKCB, PXN, RELA, RHOG, SEC61A2, SHC4, SLC40A1, SLC9A6, SRC, SRP19, TICAM1, TNFRSF1B

Column: oncotarget-09-1063-s002.xlsx-Heart_Left_Ventricle_KEGG-Unnamed_1
Caption: pairs of all tissues based on GO terms and KEGG pathways were shown in **Supplementary Table 1**
Genes (178): ACSS3, ALDH1A1, ALDH2, ALDH6A1, ALDH7A1, ALDH9A1, APH1B, BCAT2, CACNB2, CACNG4, CAT, CCL2, CDC16, CDC42, CHSY1, COX4I1, COX4I2, COX5A, COX5B, COX6A2, COX6B1, COX6C, COX7A1, COX7B, COX7C, COX8A, COX8C, CSNK1G3, CXCL1, CYC1, DSE, DTX1, DTX4, DVL2, DYNC2H1, ECHS1, EHHADH, ELOB, EMD, FPGS, FPGT, FUT8, FYN, GATC, GNAQ, GNG2, GOT1, GOT2, HADHA, HARS2, IARS2, ICAM1, IL4I1, IL6, ITGA6, ITK, JAG1, L2HGDH, LARS1, LDHAL6B, LDHB, LIPT1, MAML1, MAML2, MAML3, MAN1C1, MAP2K7, MAP3K1, MAPK3, MAPK8, MAPT, MDH2, MEF2C, MFNG, MFSD8, MGRN1, MLYCD, MMUT, MT2A, MTFMT, MYH7, MYL3, NAGLU, NARS1, NARS2, NCAM2, NCK1, NDST2, NFKBIA, NHEJ1, NOTCH3, NTSR2, NUMB, OAT, OCLN, OXCT1, OXCT2, PABPC4L, PAX6, PCCA, PHPT1, PIGL, PIK3CD, PIK3R1, PLD1, PLD3, POLI, POLL, POLM, POLR1F, POLR1H, POLR2K, POLR2L, POLR3B, POLR3E, POLR3F, PRDX5, PRKAA1, PRKCB, PRKDC, PTGDS, PTK2, PYCARD, RARB, RARS1, RASSF1, RB1, RBPJ, ROCK1, SDS, SHC4, SKP2, SLC30A1, SLC8A1, SLC9A1, SLC9A6, SMOX, SNRPD3, SPIRE2, SRC, SRP19, SRP9, STAT5A, SUCLA2, SUCLG1, SUCLG2, TBK1, TLR5, TLR6, TNF, TNFRSF1B, TNFSF10, TNNI3, TNNT2, TPI1, TPO, TRPM6, TUBA3E, UBE2F, UBE2M, UBE2QL1, UGDH, UGT2B4, UQCR10, UQCR11, UQCRB, UQCRC1, UQCRC2, UQCRFS1, UQCRH, UQCRQ, VAV3, VCAM1, WARS2, WASL, XPO1, XRCC5, XRCC6
